Gene lists read by software from the paper's tables and supplementary files (Rummagene). Names were converted to human gene symbols, whatever the organism studied; row order is not kept.

Genes (13): CDKN1A, CRISPLD2, DUSP1, EGR1, FOS, FTH1, GDF15, MDM2, NAMPT, NR4A1, PIM1, SLC2A3, ZFP36
Column: jcav16p2890s1.pdf-0-Gene_symbol

Paper: PMC12243990
